Gene lists read by software from the paper's tables and supplementary files (Rummagene). Names were converted to human gene symbols, whatever the organism studied; row order is not kept.

Genes (74): ACOT8 ADGRV1 ADH5 AGA AGL ALDH4A1 ALMS1 ANKRD10 ARMC1 ARSA ATF4 ATIC ATP5IF1 BPHL BRMS1 CAMK2N2 CCNY CHERP CIAO1 CLCN3 COQ5 CPNE7 CSRP2 DDT DGCR2 DIDO1 DOK4 DPY19L1 DTNBP1 EIF4G3 FAM149A FAM234B FIGNL1 GALNT13 GAS2L1 GCC2 GGCX GOSR1 IVNS1ABP KCNIP3 KLHL24 LXN MAPK9 MMACHC NEK1 NPHP3 PIK3R1 PILRB PPIC PPM1D PPP2R3A PPP3CC PRKRIP1 RABGEF1 RPA1 RPS26 RRM1 RWDD2B SFI1 SFT2D1 SIN3B SLC1A1 SNX24 SPATA7 SPHK2 STARD10 SYT7 TAF1C TBCD TMEM86B TRAF3 TTC3 WWP2 ZNF558
Column: 41398_2020_1093_MOESM1_ESM.docx-1-PRSS3
Caption: archival data from 482 young adult university students (226 men, 256 women; mean age **1**)  Supplementary Material

Paper: PMC7686479
